Paper: PMC13663091
Gene lists read by software from the paper's tables and supplementary files (Rummagene). Names were converted to human gene symbols, whatever the organism studied; row order is not kept.

Column: 12967_2026_8643_MOESM5_ESM.xlsx-813proteins-813_identified_proteins
Genes (694): A1BG A2M ABCA1 ABCB9 ACSBG2 ACTA2 ACTB ACTN1 ACTR3 ADA2 ADAMTSL4 ADIPOQ AFM AGAP2 AGR2 AGT AHSG AK1 AK2 AKAP9 AKR1C4 ALAD ALB ALCAM ALDH18A1 ALDOA ALDOB AMBP ANG ANGPTL3 ANGPTL6 ANKRD26 ANP32E ANPEP ANTXR2 ANXA2 ANXA5 AOC3 APCS APMAP APOA1 APOA2 APOA4 APOA5 APOB APOC1 APOC2 APOC3 APOC4 APOD APOE APOF APOH APOL1 APOM AQR ARF3 ARFIP1 ARG1 ATIC ATP5F1A ATP5F1B ATP6V1A ATRN AZGP1 BARD1 BAX BCAP31 BCHE BIN2 BLMH BLTP2 BLVRB BNC2 BPIFB1 BRME1 BTD BTF3 C18orf63 C1QA C1QB C1QBP C1QC C1R C1RL C1S C2 C3 C4A C4B C4BPA C4BPB C5 C6 C7 C8A C8B C8G C9 CA1 CA2 CA6 CACNA2D1 CALML5 CAMP CAND1 CAP1 CAPN1 CAPZA1 CARD9 CASP14 CAT CAVIN2 CBX1 CCDC171 CCIN CCL18 CCT2 CCT3 CCT5 CCT7 CCT8 CD109 CD14 CD44 CD5L CDC5L CDH13 CDH5 CEACAM18 CEP290 CES1 CETP CFAP54 CFB CFD CFH CFHR1 CFHR3 CFHR4 CFHR5 CFI CFL1 CFP CHL1 CHST9 CKB CKM CLCN6 CLEC3B CLTC CLU CNDP1 CNTN1 COL18A1 COL6A1 COLEC10 COLEC11 COMP CP CPB2 CPN1 CPN2 CPQ CRISP3 CRP CRTAC1 CSE1L CSF1R CSRP1 CST3 CSTA CTBS DBH DCD DCHS2 DCLK2 DDIT4L DDX17 DDX21 DDX46 DHX15 DHX9 DNM1L DNPH1 DPP4 DPP6 DSC1 DSG1 DSP DYNLT5 ECM1 EEF1A1 EEF1D EEF1E1 EEF2 EFEMP1 EFTUD2 EHD3 EIF2S1 EIF4A1 EIF4A2 EIF4A3 EIF4G1 EIF5A EIF5A2 ENO1 ENPP2 ERAP2 ERBIN ERCC6 ETFA F10 F11 F12 F13A1 F13B F2 F5 F7 F9 FABP5 FAH FAM184A FAM50A FARSA FASN FBL FBLN1 FBLN5 FCGBP FCGR3A FCN2 FCN3 FERMT3 FETUB FGA FGB FGG FGL1 FKBP1A FLG FLG2 FLNA FLNB FLNC FN1 FSIP1 FTL FUBP1 FUCA1 FYB1 GANAB GAPDH GC GCN1 GGH GLIPR2 GLUD2 GNL3 GOLGA3 GOT2 GP1BA GP1BB GP5 GPLD1 GPX3 GRIP1 GRPEL2 GSN GSR GSTO1 GSTP1 GTF3C3 GUSB H1-0 H1-4 H1-5 H2AC4 H2BC12 H4C1 HABP2 HABP4 HBA1 HBB HBD HBG1 HBG2 HBZ HECTD1 HFM1 HGFAC HLA-A HLA-C HMBOX1 HMGN2 HNRNPA0 HNRNPA1L3 HNRNPA2B1 HNRNPA3 HNRNPAB HNRNPC HNRNPD HNRNPDL HNRNPF HNRNPH1 HNRNPK HNRNPL HNRNPM HNRNPU HP HPR HPRT1 HPX HRG HRNR HSD17B10 HSP90AB1 HSP90B1 HSPA1A HSPA5 HSPA8 HSPA9 HSPD1 HSPE1 HSPG2 HYDIN HYOU1 ICAM1 ICOSLG IGFALS IGFBP2 IGFBP3 IGFBP5 IGFBP6 IGFBP7 IGLL1 IL16 IL1RAP ILF2 ILK IMPDH2 INHBC IPO5 ITGA2B ITGAL ITGB1 ITGB3 ITIH1 ITIH2 ITIH3 ITIH4 ITPR1 JCHAIN JUP KCNH4 KDM2B KIAA1671 KIAA1958 KLKB1 KMT2C KNG1 KPNB1 KRT1 KRT10 KRT13 KRT14 KRT16 KRT17 KRT2 KRT4 KRT5 KRT6A KRT6B KRT71 KRT77 KRT78 KRT80 KRT86 KRT9 LAMP2 LASP1 LBP LCAT LCP1 LDHA LDHB LEFTY2 LGALS3 LGALS3BP LMNB1 LMTK2 LOC102723407 LPA LRG1 LRPPRC LRRC47 LTA4H LTBP1 LTF LUM LYVE1 LYZ MAN1A1 MASP1 MASP2 MATR3 MBL2 MCAM MCM3 MDH1 MDH2 MEGF8 MGP MIF MINPP1 MMP16 MMP2 MMRN1 MMRN2 MNAT1 MORC1 MSN MST1 MYH9 MYL12B MYL9 NACA NAGLU NCAM1 NCAPH NDUFC1 NEDD1 NOD2 NONO NOX1 NPM1 NRGN NRP1 NUCLEOLIN NVL OAF OLA1 OLFM1 OR2AE1 ORM1 ORM2 OXSR1 PABPC1 PARP1 PARVB PCOLCE PCSK9 PCYOX1 PDIA3 PDIA4 PDIA6 PDZK1IP1 PEPD PF4V1 PFAS PFN1 PGK1 PGLYRP2 PGM1 PHB1 PHB2 PI16 PIGR PKM PKP1 PLA2G7 PLEK PLG PLS3 PLTP PLXDC2 PLXNB3 PMPCB PNP PON1 PON3 POSTN PPBP PPIA PPIB PRDX1 PRDX2 PRDX3 PRDX6 PRG2 PRG4 PRKDC PROC PROCR PROS1 PROZ PRRC2A PRSS1 PRSS3 PSAT1 PSD4 PSG1 PSG3 PSIP1 PSMA2 PSMB3 PSMC3 PSMC4 PSMD12 PSMD13 PTBP1 PTGDS PTMA PTPRG PVR PYCR2 PZP QSOX1 RAB10 RAB11A RAB27B RAB5C RAB7A RACK1 RAN RAP1B RARRES2 RARS1 RBBP9 RBL2 RBM42 RBP4 RGS3 RNASE4 RNH1 RNPS1 RPL11 RPL12 RPL13 RPL13A RPL14 RPL17 RPL18 RPL23 RPL3 RPLP2 RPN2 RPS12 RPS15A RPS17 RPS2 RPS26 RPS3 RPS3A RPS7 RPS8 RSU1 RTCA RTN4 RUVBL1 S100A6 S100A7 S100A8 S100A9 SAA1 SAA4 SBSN SCRIB SELENBP1 SELENOP SELL SEMA4B SEMG1 SEMG2 SERBP1 SERPINA1 SERPINA10 SERPINA11 SERPINA3 SERPINA4 SERPINA5 SERPINA6 SERPINA7 SERPINB3 SERPINC1 SERPIND1 SERPINE1 SERPINF1 SERPINF2 SERPING1 SF3A1 SF3A2 SF3B2 SFPQ SFTPB SHBG SHMT2 SKA2 SLC25A10 SLC25A5 SLC25A6 SLC3A2 SLC4A1 SMARCC1 SMG8 SNRNP40 SOCS1 SOD3 SP100 SPAG9 SPP2 SQOR SRP14 SSB ST3GAL6 STIP1 STK10 STMN1 STXBP5 SVIL SVIP SYNCRIP TAGLN TAGLN2 TBC1D30 TBC1D9 TBL3 TCP1 TEP1 TF TFIP11 TFPI TFRC TG TGFB1 TGFBI TGIF2LX TGM3 THAP9 THBS1 THBS4 THTPA TKT TLN1 TMX2 TNFRSF9 TNPO1 TNXB TPI1 TPM4 TRAP1 TRIM28 TTN TTR TUBA1B TUBA3C TUBA4A TUBB TUBB1 TXN UBB UBE2V1 UQCRC1 URB1 USP19 USP5 VASN VASP VAT1 VCAM1 VCL VCP VDAC1 VIM VNN1 VSNL1 VTN VWF WARS1 WDR1 WDR97 XRCC6 YBX3 YWHAE YWHAG YWHAZ ZBTB45 ZC3HAV1 ZFR ZNF607 ZNF853 ZSCAN12 ZYX

Column: 12967_2026_8643_MOESM5_ESM.xlsx-493proteins-493_highly_reliable_plasma_proteins
Genes (382): A1BG A2M ABCA1 ACTA2 ACTB ADAMTSL4 ADIPOQ AFM AGAP2 AGT AHSG AKAP9 AKR1C4 ALAD ALB ALCAM ALDOA ALDOB AMBP ANG ANGPTL3 ANKRD26 ANPEP ANTXR2 AOC3 APCS APMAP APOA1 APOA2 APOA4 APOA5 APOB APOC1 APOC2 APOC3 APOC4 APOD APOE APOH APOL1 APOM AQR ARFIP1 ATRN AZGP1 BCHE BLVRB BNC2 BPIFB1 BRME1 BTD C18orf63 C1QA C1QB C1QC C1R C1RL C1S C2 C3 C4A C4B C4BPA C4BPB C5 C6 C7 C8A C8B C8G C9 CA1 CA2 CA6 CACNA2D1 CAMP CARD9 CAT CCIN CCL18 CD14 CD44 CD5L CDH13 CDH5 CEP290 CETP CFB CFD CFH CFHR1 CFHR3 CFHR5 CFI CFP CHL1 CHST9 CLCN6 CLEC3B CLU CNDP1 CNTN1 COL18A1 COL6A1 COLEC10 COLEC11 COMP CP CPB2 CPN1 CPN2 CPQ CRISP3 CRP CRTAC1 CSF1R CST3 DBH DCD DCHS2 DDX46 DPP6 DYNLT5 ECM1 EEF1A1 EFEMP1 EIF5A2 ENO1 ENPP2 ERCC6 F10 F11 F12 F13A1 F13B F2 F5 F7 F9 FAH FAM184A FAM50A FBLN1 FBLN5 FCGBP FCGR3A FCN2 FCN3 FERMT3 FETUB FGA FGB FGG FGL1 FLNA FN1 FUBP1 FUCA1 FYB1 GAPDH GC GGH GOLGA3 GP1BA GPLD1 GPX3 GRIP1 GSN GSR GSTO1 H2AC4 H2BC12 HABP2 HABP4 HBA1 HBB HBD HBG1 HBG2 HFM1 HGFAC HLA-A HMBOX1 HMGN2 HNRNPA1L3 HNRNPA2B1 HP HPR HPRT1 HPX HRG HRNR HSP90B1 HSPA1A HSPA5 HSPA8 HSPD1 HSPG2 HYDIN ICAM1 ICOSLG IGFALS IGFBP2 IGFBP3 IGFBP5 IGFBP6 IGFBP7 IGLL1 IL1RAP INHBC ITGAL ITIH1 ITIH2 ITIH3 ITIH4 ITPR1 JCHAIN KCNH4 KIAA1671 KIAA1958 KLKB1 KNG1 KRT1 KRT10 KRT13 KRT14 KRT16 KRT2 KRT5 KRT6A KRT6B KRT77 KRT78 KRT86 KRT9 LAMP2 LBP LCAT LCP1 LDHA LDHB LEFTY2 LGALS3BP LMTK2 LOC102723407 LPA LRG1 LTA4H LTF LUM LYVE1 LYZ MAN1A1 MASP1 MASP2 MBL2 MCAM MEGF8 MINPP1 MMP16 MMP2 MMRN1 MMRN2 MORC1 MSN MST1 NCAM1 NCAPH NDUFC1 NONO NRP1 NUCLEOLIN OAF OLFM1 ORM1 ORM2 PCOLCE PCSK9 PCYOX1 PDZK1IP1 PEPD PF4V1 PFN1 PGK1 PGLYRP2 PI16 PIGR PKM PLA2G7 PLG PLTP PLXDC2 PLXNB3 PNP PON1 PON3 POSTN PPBP PRDX1 PRDX2 PRDX3 PRDX6 PRG4 PROC PROCR PROS1 PROZ PRSS1 PRSS3 PSD4 PSMD13 PTGDS PTPRG PVR PZP QSOX1 RAN RBBP9 RBP4 RNH1 RPL11 RSU1 S100A8 S100A9 SAA1 SAA4 SELENBP1 SELENOP SELL SERPINA1 SERPINA10 SERPINA11 SERPINA3 SERPINA4 SERPINA5 SERPINA6 SERPINA7 SERPINC1 SERPIND1 SERPINF1 SERPINF2 SERPING1 SFTPB SHBG SKA2 SLC4A1 SMG8 SP100 SPP2 ST3GAL6 STXBP5 SVIL TBC1D30 TBC1D9 TF TFIP11 TFRC TGFBI TGIF2LX THBS1 THBS4 TKT TLN1 TMX2 TNXB TPI1 TTR TUBA1B TUBB TUBB1 UBB USP19 VASN VCAM1 VCL VNN1 VTN VWF WDR97 YWHAE YWHAZ ZBTB45

Column: 12967_2026_8643_MOESM6_ESM.xlsx-NFHP-HC-Unnamed_5; 12967_2026_8643_MOESM6_ESM.xlsx-FHP-HC-Unnamed_5; 12967_2026_8643_MOESM6_ESM.xlsx-IPF-HC-Unnamed_5; 12967_2026_8643_MOESM6_ESM.xlsx-FHP-NFHP-Unnamed_5; 12967_2026_8643_MOESM6_ESM.xlsx-IPF-FHP-Unnamed_5
Genes (382): A1BG A2M ABCA1 ACTA2 ACTB ADAMTSL4 ADIPOQ AFM AGAP2 AGT AHSG AKAP9 AKR1C4 ALAD ALB ALCAM ALDOA ALDOB AMBP ANG ANGPTL3 ANKRD26 ANPEP ANTXR2 AOC3 APCS APMAP APOA1 APOA2 APOA4 APOA5 APOB APOC1 APOC2 APOC3 APOC4 APOD APOE APOH APOL1 APOM AQR ARFIP1 ATRN AZGP1 BCHE BLVRB BNC2 BPIFB1 BRME1 BTD C18orf63 C1QA C1QB C1QC C1R C1RL C1S C2 C3 C4A C4B C4BPA C4BPB C5 C6 C7 C8A C8B C8G C9 CA1 CA2 CA6 CACNA2D1 CAMP CARD9 CAT CCIN CCL18 CD14 CD44 CD5L CDH13 CDH5 CEP290 CETP CFB CFD CFH CFHR1 CFHR3 CFHR5 CFI CFP CHL1 CHST9 CLCN6 CLEC3B CLU CNDP1 CNTN1 COL18A1 COL6A1 COLEC10 COLEC11 COMP CP CPB2 CPN1 CPN2 CPQ CRISP3 CRP CRTAC1 CSF1R CST3 DBH DCD DCHS2 DDX46 DPP6 DYNLT5 ECM1 EEF1A1 EFEMP1 EIF5A2 ENO1 ENPP2 ERCC6 F10 F11 F12 F13A1 F13B F2 F5 F7 F9 FAH FAM184A FAM50A FBLN1 FBLN5 FCGBP FCGR3A FCN2 FCN3 FERMT3 FETUB FGA FGB FGG FGL1 FLNA FN1 FUBP1 FUCA1 FYB1 GAPDH GC GGH GOLGA3 GP1BA GPLD1 GPX3 GRIP1 GSN GSR GSTO1 H2AC4 H2BC12 HABP2 HABP4 HBA1 HBB HBD HBG1 HBG2 HFM1 HGFAC HLA-A HMBOX1 HMGN2 HNRNPA1L3 HNRNPA2B1 HP HPR HPRT1 HPX HRG HRNR HSP90B1 HSPA1A HSPA5 HSPA8 HSPD1 HSPG2 HYDIN ICAM1 ICOSLG IGFALS IGFBP2 IGFBP3 IGFBP5 IGFBP6 IGFBP7 IGLL1 IL1RAP INHBC ITGAL ITIH1 ITIH2 ITIH3 ITIH4 ITPR1 JCHAIN KCNH4 KIAA1671 KIAA1958 KLKB1 KNG1 KRT1 KRT10 KRT13 KRT14 KRT16 KRT2 KRT5 KRT6A KRT6B KRT77 KRT78 KRT86 KRT9 LAMP2 LBP LCAT LCP1 LDHA LDHB LEFTY2 LGALS3BP LMTK2 LOC102723407 LPA LRG1 LTA4H LTF LUM LYVE1 LYZ MAN1A1 MASP1 MASP2 MBL2 MCAM MEGF8 MINPP1 MMP16 MMP2 MMRN1 MMRN2 MORC1 MSN MST1 NCAM1 NCAPH NDUFC1 NONO NRP1 NUCLEOLIN OAF OLFM1 ORM1 ORM2 PCOLCE PCSK9 PCYOX1 PDZK1IP1 PEPD PF4V1 PFN1 PGK1 PGLYRP2 PI16 PIGR PKM PLA2G7 PLG PLTP PLXDC2 PLXNB3 PNP PON1 PON3 POSTN PPBP PRDX1 PRDX2 PRDX6 PRG4 PROC PROCR PROS1 PROZ PRSS1 PRSS3 PSD4 PSMD13 PTGDS PTPRG PVR PZP QSOX1 RAN RBBP9 RBP4 RNH1 RPL11 RSU1 S100A8 S100A9 SAA1 SAA4 SELENBP1 SELENOP SELL SERPINA1 SERPINA10 SERPINA11 SERPINA3 SERPINA4 SERPINA5 SERPINA6 SERPINA7 SERPINC1 SERPIND1 SERPINF1 SERPINF2 SERPING1 SFTPB SHBG SKA2 SLC4A1 SMG8 SP100 SPP2 ST3GAL6 STIP1 STXBP5 SVIL TBC1D30 TBC1D9 TF TFIP11 TFRC TGFBI TGIF2LX THBS1 THBS4 TKT TLN1 TMX2 TNXB TPI1 TTR TUBA1B TUBB TUBB1 UBB USP19 VASN VCAM1 VCL VNN1 VTN VWF WDR97 YWHAE YWHAZ ZBTB45
